Paper: PMC11850761 (part 7 of 7)
Source: Rummagene, which extracts columns of genes from supplementary tables. Genes are given as human symbols even where the study used another organism, and not in the table's order.

Column: CTM2-15-e70177-s008.xlsx-SQ_kinases-converted_alias; CTM2-15-e70177-s008.xlsx-SQ_kinases-name; CTM2-15-e70177-s006.xlsx-Cox_regression_SC-Cox_regression_analysis-SC
Genes (73): ABL1, ABL2, ALK, AXL, BMX, BRAF, BTK, CDK1, CDK2, CDK3, CDK5, CHEK1, CSK, DYRK1B, EGFR, EPHA2, EPHA3, EPHA4, EPHB2, ERBB2, FER, FES, FGFR1, FGFR2, FGFR3, FGR, FYN, GSK3A, GSK3B, HCK, IGF1R, INSR, ITK, JAK1, JAK2, JAK3, KDR, KIT, LCK, LYN, MAP2K1, MAP2K2, MAP2K3, MAP2K4, MAP2K5, MAP2K6, MAP2K7, MAPK1, MAPK3, MATK, MERTK, MET, MST1R, NTRK1, NTRK2, PAK1, PDGFRA, PDGFRB, PKMYT1, PRKACA, PTK2, PTK2B, PTK6, RAF1, RET, SGK1, SRC, SYK, TYK2, WEE1, WEE2, YES1, ZAP70

Column: CTM2-15-e70177-s008.xlsx-NET_peptides-Gene_symbol
Genes (94): AKT1, ANXA1, ANXA2, ARAF, BTLA, CALM1, CBL, CD247, CD28, CD3E, CD79A, CDK1, CDK2, CDK4, CRK, CTNNB1, DCX, DYRK1A, EFS, EGFR, ENO2, EPB41, EPHA1, EPHA2, EPHA7, EPHB1, EPOR, ERBB2, ERBB3, ERBB4, FER, FES, FGFR1, FGFR2, FGFR3, FLT1, FLT4, FRK, GAB1, GAB2, GSK3B, HAVCR2, INSR, IRS1, IRS2, JAK1, JAK2, JAK3, KDR, KIT, KRT6B, KRT8, LAT, LCK, LYN, MAPK10, MAPK12, MAPK14, MAPK3, MAPK7, MAPK8, MAPKAPK3, MBP, MET, MPZL1, MST1R, NTRK2, PDCD1, PDGFRB, PDPK1, PECAM1, PGR, PIK3R1, PLCG1, PLCG2, PPP2CB, PRRX2, PTK2, PTK2B, PTPN11, PTPN6, PXN, RAF1, RASA1, RET, STAT4, SYK, TEC, TYK2, TYRO3, VCL, YES1, ZAP70, ZBTB16

Column: CTM2-15-e70177-s008.xlsx-NET_kinases-PepProtein_UniprotName
Genes (64): AKT1, ANXA1, ANXA2, ARAF, BTLA, CBL, CD247, CD28, CD3E, CD79A, CDK1, CDK2, CDK3, CDK4, CDK5, CRK, EGFR, EPB41, EPHA2, EPHA3, EPHA4, EPOR, ERBB2, FER, FES, FGFR1, FGFR2, FGFR3, FYN, GAB1, GAB2, GSK3A, GSK3B, HCK, INSR, IRS1, IRS2, JAK1, JAK2, JAK3, KIT, LAT, LCK, LYN, MERTK, MET, MPZL1, MST1R, NTRK1, NTRK2, PDPK1, PECAM1, PLCG1, PLCG2, PPP2R1A, PTK2, PTK2B, RAF1, RASA1, RET, SRC, TEC, TYK2, ZAP70

Column: CTM2-15-e70177-s008.xlsx-NET_kinases-converted_alias; CTM2-15-e70177-s008.xlsx-NET_kinases-name; CTM2-15-e70177-s008.xlsx-MT_kinases-converted_alias; CTM2-15-e70177-s008.xlsx-MT_kinases-name
Genes (73): ABL1, ABL2, AXL, BMX, BRAF, BTK, CDK1, CDK2, CDK3, CDK5, CHEK1, CSK, DYRK1B, EGFR, EPHA2, EPHA3, EPHA4, EPHB2, ERBB2, FER, FES, FGFR1, FGFR2, FGFR3, FGR, FYN, GSK3A, GSK3B, HCK, IGF1R, INSR, ITK, JAK1, JAK2, JAK3, KDR, KIT, LCK, LYN, MAP2K1, MAP2K2, MAP2K3, MAP2K4, MAP2K5, MAP2K6, MAP2K7, MAP3K5, MAP3K6, MAPK1, MAPK3, MERTK, MET, MST1R, NTRK1, NTRK2, PAK1, PDGFRA, PDGFRB, PKMYT1, PRKACA, PTK2, PTK2B, PTK6, RAF1, RET, SGK1, SRC, SYK, TYK2, WEE1, WEE2, YES1, ZAP70

Column: CTM2-15-e70177-s008.xlsx-MT_peptides-Gene_symbol
Genes (85): AKT1, ANXA1, ANXA2, ARAF, BTLA, CALM1, CD247, CD28, CD3E, CD79A, CDK1, CDK2, CDK4, CRK, CTNNB1, DCX, DYRK1A, EFS, EGFR, ENO2, EPB41, EPHA1, EPHA2, EPHA7, EPHB1, EPOR, ERBB2, ERBB4, FER, FES, FGFR1, FGFR2, FGFR3, FLT1, FLT4, FRK, GSK3B, HAVCR2, IRS1, JAK1, JAK2, JAK3, KDR, KIT, KRT6B, KRT8, LCK, LYN, MAPK10, MAPK12, MAPK14, MAPK3, MAPK7, MAPK8, MET, MPZL1, MST1R, NTRK2, PDCD1, PDGFRB, PDPK1, PECAM1, PGR, PIK3R1, PLCG1, PLCG2, PPP2CB, PRRX2, PTK2, PTK2B, PTPN11, PTPN6, PXN, RAF1, RASA1, RB1, RET, SYK, TEC, TYK2, TYRO3, VCL, YES1, ZAP70, ZBTB16

Column: CTM2-15-e70177-s008.xlsx-MT_kinases-PepProtein_UniprotName
Genes (59): AKT1, ANXA1, ANXA2, ARAF, BTLA, CD247, CD28, CD3E, CD79A, CDK1, CDK2, CDK3, CDK4, CDK5, CRK, EGFR, EPB41, EPHA2, EPHA3, EPHA4, EPOR, ERBB2, FER, FES, FGFR1, FGFR2, FGFR3, FYN, GSK3A, GSK3B, HCK, IRS1, JAK1, JAK2, JAK3, KIT, LCK, LYN, MERTK, MET, MPZL1, MST1R, NTRK1, NTRK2, PDPK1, PECAM1, PLCG1, PLCG2, PPP2R1A, PTK2, PTK2B, RAF1, RASA1, RB1, RET, SRC, TEC, TYK2, ZAP70

Column: CTM2-15-e70177-s008.xlsx-Venn_diagrams-Unnamed_1
Genes (52): AKT1, ARAF, CDK1, CDK2, CDK4, CRK, DYRK1A, EGFR, EPHA1, EPHA2, EPHA7, EPHB1, ERBB2, ERBB3, ERBB4, FER, FES, FGFR1, FGFR2, FGFR3, FLT1, FLT4, FRK, GSK3B, JAK1, JAK2, JAK3, KDR, KIT, LCK, LYN, MAPK1, MAPK10, MAPK12, MAPK14, MAPK3, MAPK7, MAPK8, MAPKAPK3, MET, MST1R, NTRK2, PDGFRB, PDPK1, PTK2, PTK2B, RAF1, RET, TEC, TYK2, TYRO3, ZAP70

Column: CTM2-15-e70177-s008.xlsx-Venn_diagrams-Fig_6b_Venn_diagram
Genes (9): CDK1, EPHA1, EPHA2, JAK3, PLCG1, PRRX2, PTK2, RET, ZAP70

Column: CTM2-15-e70177-s008.xlsx-Venn_diagrams-Unnamed_12
Genes (23): CD247, CDK2, CDK4, CRK, EFS, EGFR, EPHA7, EPHB1, EPOR, FER, FES, FGFR3, FRK, JAK1, JAK2, KIT, KRT8, LCK, LYN, MET, MPZL1, NTRK2, PECAM1

Column: CTM2-15-e70177-s008.xlsx-Venn_diagrams-Fig_6c_Venn_diagram
Genes (15): CD247, CDK2, CDK4, CRK, EFS, EPOR, FER, FES, FRK, JAK1, JAK2, LCK, MET, MPZL1, PECAM1

Column: CTM2-15-e70177-s008.xlsx-PTK_and_STK-ID
Genes (80): AKT1, ALK, ARAF, ATM, BRAF, BTK, CDK1, CDK2, CDK3, CDK4, CDK5, CDK6, CHEK1, CRK, CSK, DAPK1, DYRK1A, DYRK1B, EGFR, EPHA1, EPHA7, EPHB1, ERBB2, ERBB3, ERBB4, FER, FES, FGFR1, FGFR2, FGFR3, FLT1, FLT4, FRK, HCK, IGF1R, ITK, JAK1, JAK2, JAK3, KDR, KIT, LCK, LYN, MAP2K5, MAP2K7, MAPK1, MAPK10, MAPK12, MAPK14, MAPK3, MAPK7, MAPK8, MAPKAPK2, MAPKAPK3, MATK, MET, MST1R, MYT1, NTRK1, NTRK2, PAK1, PAK2, PDPK1, PKD1, PRKG1, PTK2, PTK2B, RAF1, RET, RPS6KA2, RPS6KA3, RPS6KA4, RPS6KA5, SGK1, TEC, TSSK4, TYK2, TYRO3, YES1, ZAP70

Column: CTM2-15-e70177-s006.xlsx-AD-Unnamed_1; CTM2-15-e70177-s006.xlsx-AD-Univariate_Cox_regression
Genes (10): AURKA, AURKB, CDK1, CHEK1, EPHB2, JAK3, PAK1, PKMYT1, PRKCG, PTK6

Column: CTM2-15-e70177-s006.xlsx-SC-DEGs_coding_for_kinases-SC
Genes (8): CDK1, CHEK1, EPHA4, GSK3B, MAP2K6, NTRK2, PAK1, PTK2

Column: CTM2-15-e70177-s006.xlsx-SC-Unnamed_1
Genes (5): CDK1, CHEK1, EPHB2, PAK1, PKMYT1

Column: CTM2-15-e70177-s006.xlsx-SC-Univariate_Cox_regression
Genes (9): CDK1, CHEK1, EPHA4, GSK3B, MAP2K6, NTRK2, PAK1, PKMYT1, PTK2

Column: CTM2-15-e70177-s003.xlsx-Gene_dependency-AD-Gene_Name
Genes (62): ABL1, AKT1, AKT2, AURKA, AURKB, CAMK2A, CAMK2G, CDK1, CDK2, CDK6, CHEK1, CSK, DAPK1, EGFR, EPHB2, ERBB2, FER, FES, FGFR1, FGR, FYN, HCK, IGF1R, ITK, JAK1, MAP2K3, MAP2K4, MAP2K5, MAP2K6, MAP2K7, MAP3K6, MAPK1, MAPKAPK2, MERTK, MET, MTOR, NTRK1, PAK1, PAK2, PKMYT1, PRKAA1, PRKACA, PRKCA, PRKCB, PRKCD, PRKCE, PRKCH, PRKCZ, PRKD1, PTK2, PTK2B, PTK6, RET, RPS6KA3, RPS6KA4, RPS6KA5, RPS6KB1, SRC, TSSK4, TYK2, WEE1, WEE2

Column: CTM2-15-e70177-s003.xlsx-Gene_dependency-SQ-Gene_Name
Genes (27): BRAF, CDK1, CDK2, CHEK1, EGFR, ERBB2, FES, FGFR1, FGFR2, FYN, IGF1R, JAK1, LCK, MAP2K2, MAP2K3, MAP2K7, MAPK1, MAPK3, PDGFRA, PDGFRB, PKMYT1, PRKACA, PTK2, RET, SGK1, WEE1, WEE2

Column: CTM2-15-e70177-s003.xlsx-Potential_kinase_targets-AD
Genes (29): AKT1, AKT2, AURKA, AURKB, CAMK2A, CAMK2G, DAPK1, EPHB2, FER, HCK, MAP2K4, MAP2K5, MAP2K6, MAP3K6, MAPKAPK2, MTOR, PAK1, PAK2, PRKAA1, PRKCA, PRKCB, PRKCD, PRKCE, PRKCH, PRKCZ, PRKD1, RPS6KA3, RPS6KB1, TSSK4

Column: CTM2-15-e70177-s003.xlsx-Potential_kinase_targets-Common
Genes (10): CDK1, CDK2, FES, IGF1R, MAP2K3, MAP2K7, MAPK1, PRKACA, WEE1, WEE2
